Source: Rummagene, which extracts columns of genes from supplementary tables. Genes are given as human symbols even where the study used another organism, and not in the table's order.

Genes (16): SLC12A5, SLC16A3, SLC1A5, SLC31A1, SLC34A2, SLC39A13, SLC39A4, SLC3A2, SLC4A11, SLC7A1, SLC7A11, SLC7A2, SLC7A5, SLC7A6, SLC9A1, XPR1
Column: ijmm-55-02-05465.nxml-Table_I-SLCs

Genes (12): SLC1A5, SLC31A1, SLC34A2, SLC39A13, SLC39A4, SLC3A2, SLC7A1, SLC7A11, SLC7A2, SLC7A5, SLC7A6, SLC9A1
Column: ijmm-55-02-05465.nxml-Table_II-SLCs

Paper: PMC11637498
